Paper: PMC10046178
Source: Rummagene, which extracts columns of genes from supplementary tables. Genes are given as human symbols even where the study used another organism, and not in the table's order.

Column: brainsci-13-00524.nxml--Transcription_Factor
Caption: for transforming somatic cells into neurons by using transcription factors, small molecules, and miRNAs (**Table 2**)  Transcription factors commonly used for reprogramming somatic cells into neuronsASCL1ATOH1BCL11BBCL2BRCA1BRN2aCEND1EBF1FEZF2FOXA2FOXG1GATA3GATA4HAND2ISL2KLF4LIN28LMO2c-MycMYT1LNANOGNEUROD1NEUROD2NEUROG2NURR1OCT/4OLIG2PAX6PHOX2APhox2BPTF1ASOX2SOX4SOX11SV40LTTLX3ZEB1
Genes (33): ISL2, NANOG, NEUROD2, PTF1A, GATA3, SOX4, CEND1, NEUROD1, NR4A2, ATOH1, MYC, LMO2, SOX11, EBF1, GATA4, HAND2, ZEB1, KLF4, TLX3, PAX6, FOXG1, FOXA2, BRCA1, BCL2, BCL11B, PHOX2A, SOX2, ASCL1, NEUROG2, OLIG2, FEZF2, MYT1L, LIN28A
